Gene lists read by software from the paper's tables and supplementary files (Rummagene). Names were converted to human gene symbols, whatever the organism studied; row order is not kept.

Genes (5): COP1, DDA1, DDB1, DET1, JUN
Column: 41467_2026_68375_MOESM1_ESM.pdf-3-Protein_1

Paper: PMC12808801
